Paper: PMC11442847
Source: Rummagene, which extracts columns of genes from supplementary tables. Genes are given as human symbols even where the study used another organism, and not in the table's order.

Column: 41419_2024_7046_MOESM2_ESM.xlsx-Supp_table_3-Unnamed_5
Genes (36): ABTB2, ANKH, ATP11B, CDS2, CHRM3, DCLK1, DHX8, EIF2S3, ENPP4, ETV3, FBP1, FCGR2B, FMNL3, HDGFL3, IGF2R, INCENP, KRT13, LRP6, NCOA1, NOTCH3, OSBPL8, POGLUT1, RBPJ, RC3H1, SLC25A23, SLC35B2, ST3GAL6, TCF12, TIMD4, TMEM26, TNRC6A, USP15, UTP4, ZFYVE27, ZNF146, ZNF518A

Column: 41419_2024_7046_MOESM2_ESM.xlsx-Supp_table_7-Unnamed_4
Genes (58): ACSL3, ATP8B1, BTG1, BZW1, CLASP1, CLPSL1, COL12A1, DGAT1, DNAJC5, DPF3, DSE, DUSP4, EEIG2, ELK4, ENTR1, ENTREP2, GRK4, GRTP1, HNRNPUL1, HSDL2, KCTD21, KIF1B, LIN52, MAF, MEF2A, MTHFD2, MYO5A, NBEAL1, NDRG1, NFAT5, NFX1, PAWR, PCYOX1L, PEX7, PFDN4, PKM, QKI, RESF1, RGS16, ROR1, SEC23B, SENP5, SERINC3, SLC12A2, SLC12A8, SMARCAL1, SMDT1, SRD5A1, TENT4B, TIA1, TSC22D1, TUFT1, WASHC5, ZDHHC7, ZFTA, ZMYM4, ZNF185, ZNF585B

Column: 41419_2024_7046_MOESM2_ESM.xlsx-Supp_table_8-Unnamed_21; 41419_2024_7046_MOESM2_ESM.xlsx-Supp_table_8-Unnamed_24
Genes (54): AKT1, AKT2, AKT3, EGFR, ERBB2, FGFR1, FGFR2, G6PD, GLS, GLS2, HIF1A, HK1, HK2, HKDC1, HRAS, IDH1, IDH2, KIT, KRAS, LDHA, LDHAL6B, LDHB, MAP2K1, MAP2K2, MAPK1, MAPK3, MET, MTOR, MYC, NRAS, PDGFRB, PDHA1, PDHB, PFKL, PFKM, PFKP, PGAM1, PIK3CA, PIK3CB, PIK3CD, PIK3R1, PIK3R2, PKM, PTEN, RAF1, RET, SCO2, SIRT3, SIRT6, SLC16A3, SLC2A1, SLC7A5, TIGAR, TP53

Column: 41419_2024_7046_MOESM2_ESM.xlsx-Supp_table_9-Unnamed_1
Genes (48): ACTG1, ACTG2, ALCAM, ATP1B3, B2M, BSG, CCNL2, CD46, CENPN, CEP97, CTBP2, DCPH1, DDX59, DHX38, DIP2B, DIS3, DYRK3, EAPP, EEF1A1, EEF2, EFTUD2, EGFR, FAM171B, H1-2, H3C14, HLA-A, HLA-B, HSPA8, HSPD1, ITGA5, ITGB1, ITPR2, KNTC1, KRCC1, KRT8, LETM1, LGALS1, MX1, PALS1, PRC1, PTGS2, RACGAP1, RNASEH1, S100A6, TMEM260, TUBB, VIM, VPS39

Column: 41419_2024_7046_MOESM2_ESM.xlsx-Supp_table_9-Unnamed_2
Genes (46): ARID5B, B2M, BSG, CAPG, CD46, CNNM3, CUL4B, DYNC1H1, EAPP, EEF1A1, EGFR, FGD6, H1-2, H2AC25, H4C7, HLA-B, HSPA8, HSPD1, INPP5F, ITGB1, KIF13A, KRT8, MACF1, MAN1B1, MRGBP, NMI, OAS2, ORC1, PARP1, PLK3, PLS3, PNPLA8, POLD3, RCBTB1, RPS19BP1, SESTD1, SLC3A2, SLC44A1, TPD52L2, TRIT1, TUBA1C, USP9X, VIM, VPS13C, WAC, WASHC2A
